Paper: PMC12351942
Source: Rummagene, which extracts columns of genes from supplementary tables. Genes are given as human symbols even where the study used another organism, and not in the table's order.

Column: 12967_2025_Article_6938.nxml-Table_1-Cancer_type
Genes (22): ABCA1, CD274, CHAC1, CSNK2A1, FOXO1, G6PD, HNRNPDL, IGF1R, JAK2, MAP3K8, PAQR4, PER1, PKMYT1, RAB5A, RIGI, SPP1, TACC3, TIAM1, TIRAP, TLR2, TRAF1, WIF1
